Paper: PMC7730500
Source: Rummagene, which extracts columns of genes from supplementary tables. Genes are given as human symbols even where the study used another organism, and not in the table's order.

Column: ijms-21-09226.nxml--Name_of_the_Glycosylase
Caption: chemotherapeutic drugs or radiotherapy [42,46]. Among the damaged bases repaired by the BER pathway (**Table 1**)  Characteristics of human DNA glycosylasesUNG1MonoMBD4BifuncMPGNEIL1
Genes (8): NTHL1 OGG1 TDG MUTYH UNG NEIL3 SMUG1 NEIL2
